Paper: PMC9110726
Gene lists read by software from the paper's tables and supplementary files (Rummagene). Names were converted to human gene symbols, whatever the organism studied; row order is not kept.

Column: 41467_2022_30357_MOESM8_ESM.xlsx-Figure_3f-g-Unnamed_0
Genes (1260): ABCA13, ABCB4, ABCC3, ABCC6, ABCC8, ABCD2, ABCG2, ABLIM1, ABLIM3, ACO1, ACSBG1, ACSL4, ACTR6, ACVR2A, ADAM22, ADAMTS2, ADARB2, ADCY3, ADD2, ADGRD1, ADGRE1, ADGRE3, ADGRG1, ADGRL2, ADRA1A, ADTRP, AEBP1, AFAP1, AFF3, AGXT, AHI1, AHNAK, AHSP, AIM2, AJAP1, AK1, AK5, AKAP12, ALAS2, ALDH1A1, ALDH1A2, ALDH1L1, ALOX12, ALOX15, ALPL, ALS2CL, AMT, ANK1, ANKDD1A, ANKRD22, ANKRD30BL, ANKRD34B, ANKRD45, ANKUB1, ANO9, ANPEP, ANXA1, ANXA3, AOC1, AP1S2, AP3B2, APBB1, APOBEC3B, APOL1, APOL2, APOL4, APOL6, AQP1, AQP10, ARG1, ARHGEF10L, ARHGEF28, ARL5A, ARMC9, ARPIN, ARRDC4, AS3MT, ASAP2, ASB11, ASCC2, ASTN2, ATF3, ATIC, ATP13A3, ATP1B2, ATP1B4, ATP9A, AZU1, B3GNT5, B4GALNT3, BAAT, BACH2, BATF2, BBOF1, BBS5, BCAT1, BCL11B, BCL2A1, BCL2L1, BCL9L, BEAN1, BEND2, BIN1, BLK, BLVRB, BMF, BMP7, BMX, BPI, BST2, BUB1, BUB1B, C12orf42, C12orf75, C19orf12, C1QA, C1QB, C1QC, C1orf198, C1orf21, C2, C3AR1, C4A, C4BPA, C6orf141, CA1, CA12, CA4, CACNA1E, CACNB2, CACNG5, CALCRL, CALHM2, CALHM6, CAPN13, CARD11, CARD16, CASD1, CASP5, CASP7, CASR, CASTOR2, CAT, CATSPERB, CC2D2A, CC2D2B, CCDC141, CCDC144A, CCDC169, CCDC170, CCDC88A, CCL23, CCL24, CCL4L2, CCL5, CCN3, CCNB1, CCNB2, CCNJL, CCR1, CCR3, CCR7, CCRL2, CCSER1, CD160, CD163, CD177, CD180, CD19, CD2, CD22, CD24, CD247, CD27, CD274, CD276, CD300H, CD300LD, CD302, CD3D, CD3E, CD40LG, CD5, CD6, CD69, CD74, CD79A, CD79B, CD86, CD8A, CD8B, CD9, CD93, CD96, CDC20, CDC25B, CDC42EP2, CDC45, CDCA7, CDH13, CDH15, CDK1, CEACAM1, CEACAM5, CEACAM6, CEACAM8, CENPE, CENPQ, CEP295NL, CEP55, CEP85L, CES1, CFAP298-TCP10L, CFAP45, CFAP97, CFD, CFHR1, CFL2, CHI3L1, CHI3L2, CHIC1, CHIT1, CHMP4C, CHMP5, CHN2, CHPF, CHST5, CHST7, CIBAR1, CIITA, CIMAP1B, CKLF-CMTM1, CKS2, CLC, CLDN16, CLEC12A, CLEC12B, CLEC18C, CLEC3A, CLEC4C, CLEC4D, CLEC4E, CLMN, CLMP, CMKLR1, CMPK2, CMTM1, CMTM2, CMTM5, CMTR1, CNR1, CNTNAP2, CNTNAP3, CNTNAP3B, CNTNAP3C, COBLL1, COL4A4, COL6A2, COL6A3, COMMD6, CORIN, CPA3, CPAMD8, CPB2, CR1, CR1L, CR2, CRIP1, CRISP3, CRTAM, CRTAP, CRX, CSF1R, CST7, CTCFL, CTDSPL, CTNND1, CTSG, CTSW, CTTN, CUEDC1, CX3CR1, CXCL10, CXCL5, CXCL8, CXCR2, CXCR5, CXCR6, CXXC5, CYFIP1, CYP17A1, CYP19A1, CYP1B1, CYP27A1, CYP4B1, CYP4F12, DAAM2, DACH1, DACT1, DAW1, DDIT4, DDTL, DDX11, DDX3Y, DDX60, DEFA1, DEFA1B, DEFA3, DEFA4, DENND5B, DERL3, DERPC, DGAT2, DHRS9, DHX58, DIPK1A, DLGAP5, DMAC2L, DMTN, DNAJC6, DOK6, DPEP2, DPEP3, DPM2, DPP4, DRC8, DSC1, DSP, DTHD1, DUSP5, EEF1B2, EEIG1, EFCAB13, EIF1AX, EIF1AY, EIF2AK2, EIF3CL, ELANE, ELAPOR1, ELAPOR2, ENC1, ENKUR, ENO2, EPB41L2, EPB42, EPGN, EPHA4, EPHB1, EPHB4, EPHX2, EPSTI1, ERBB3, ERLIN1, ERVV-2, ESPN, ESYT1, ETV7, EVL, EXD1, F13A1, F5, F8A1, F8A3, FAAH2, FABP2, FABP5, FAM117B, FAM153A, FAM156B, FAM167A, FAM169A, FAM184B, FAM20A, FANCM, FAXDC2, FBLIM1, FBLN2, FBLN5, FBXO6, FBXO7, FBXW10B, FCER1A, FCER2, FCGBP, FCGR1A, FCGR3A, FCGR3B, FCMR, FCRL3, FCRL5, FCRL6, FCRLA, FEN1, FER1L5, FFAR3, FGF7, FGFBP2, FHIT, FHL1, FKBP4, FKBP5, FKBP8, FLT3, FLVCR2, FOLR3, FRMD1, FRMD4A, FSTL1, FSTL4, FTH1, G0S2, GABRA2, GABRR2, GADD45A, GADL1, GALM, GALNT14, GALNT9, GAN, GASK1B, GATA3, GATD3, GBP1, GBP3, GBP4, GBP5, GBP6, GCH1, GCNT4, GCOM1, GDF7, GGT5, GGTA1, GHR, GIMAP1-GIMAP5, GJB1, GLDC, GMPR, GNA12, GNAZ, GNG11, GNLY, GNPDA2, GOLGA7B, GOLGA8N, GOLGA8O, GOLT1B, GP1BA, GP1BB, GP9, GPR146, GPR162, GPR18, GPR180, GPR34, GPR37L1, GPR52, GPR55, GPR84, GPRC5A, GRAMD1B, GRAMD1C, GRAP, GRB10, GREM1, GRIN3A, GSTM1, GUCY1A1, GULP1, GYPA, GYPB, GYPC, GZMA, GZMB, GZMH, GZMK, GZMM, H1-0, H1-3, H1-4, H2AC12, H2AC13, H2AC14, H2AC15, H2AC16, H2AC17, H2AC7, H2AC8, H2AX, H2BC12, H2BC13, H2BC17, H2BC5, H2BC9, H3C1, H3C12, H3C13, H3C14, H3C2, H3C8, H4C11, H4C12, H4C14, H4C4, H4C5, H4C8, H4C9, HAGH, HAPLN3, HBA1, HBA2, HBB, HBG2, HBM, HBQ1, HCAR3, HDC, HECW1, HELB, HELZ2, HEMGN, HERC5, HES2, HGF, HHLA1, HKDC1, HLA-C, HLA-DOA, HLA-DOB, HLA-DQA2, HLA-DQB1, HLA-DQB2, HLA-DRB5, HLA-G, HLX, HMBS, HMCN2, HMMR, HNMT, HNRNPA1L3, HP, HPCAL4, HPGD, HPSE, HRH4, HSD3B7, HSFX1, HSP90AA1, HSP90AB1, HSPA6, HSPB1, HUNK, HVCN1, HYPK, ID3, IDO1, IER5L, IFI27, IFI35, IFI44, IFI44L, IFI6, IFIH1, IFIT1, IFIT1B, IFIT2, IFIT3, IFIT5, IFITM1, IFITM3, IFNG, IGF2BP2, IGF2BP3, IGLL5, IGSF1, IGSF9B, IL18R1, IL18RAP, IL1R1, IL1R2, IL1RAP, IL21R, IL27, IL32, IL33R, IL5RA, INF2, INHBB, INHBE, INKA2, INSYN2B, IRF4, IRF7, ISG15, ISY1-RAB43, ITGA2B, ITGA7, ITGA8, ITGB3, ITGB4, ITM2C, JAM3, JCHAIN, JUP, KAZN, KBTBD8, KCNE1, KCNH2, KCNH3, KCNH8, KCNJ2, KCNMA1, KCNT1, KEL, KIAA0319, KIAA1210, KIF14, KIFC1, KLC3, KLF1, KLF12, KLHDC8B, KLRC1, KLRC2, KLRC4, KLRC4-KLRK1, KLRF1, KLRK1, KPNA2, KRT1, KRT23, KY, LAMA5, LAMC1, LAMP3, LAP3, LARP6, LAT, LCA5L, LCK, LCN2, LDHB, LDLRAP1, LEF1, LGALS12, LGALS2, LGALS3BP, LGALS9C, LGSN, LHFPL2, LHX4, LILRA5, LIME1, LIMS2, LINGO3, LIPN, LMX1B, LOC102723475, LOC102724023, LOC102724594, LOC102724971, LOXHD1, LPAR6, LPO, LRG1, LRP1, LRRC37A, LRRC37A2, LRRC7, LRRC70, LRRCC1, LRRN3, LRRTM4, LSMEM1, LTBP1, LTBP3, LTF, LY6E, LY6G6F, LY9, LY96, MAFB, MAGEB10, MAK, MAL, MALL, MAML2, MANEA, MAOA, MAP1A, MAP2K6, MAP3K7CL, MARCKSL1, MATN2, MATR3, MAZ, MBNL2, MBNL3, MCEMP1, MDGA1, MED12L, MEF2C, MFSD2B, MGAM, MGAM2, MGAT4C, MGLL, MICAL2, MIF, MILR1, MIMS2, MKRN3, MLC1, MMD, MME, MMP8, MMRN1, MOV10, MPO, MPZ, MPZL1, MROH7, MRPL47, MS4A14, MS4A3, MS4A7, MT-ATP6, MT-CO1, MT-ND3, MT-ND4, MT-ND5, MT-ND6, MT1E, MT2A, MX1, MXI1, MYADM, MYBL1, MYBL2, MYCL, MYEF2, MYH7B, MYL4, MYL9, MYO1D, MYO1E, MYOF, MYOM2, MYOM3, MYT1L, MYZAP, MZB1, N4BP3, NAAA, NAALADL2, NAIP, NALCN, NBEA, NBPF3, NBPF8, NCAPG, NCOR2, NDUFB3, NEBL, NECAB1, NELL2, NEURL1, NFXL1, NIBAN3, NKAIN3, NKG7, NKX3-1, NLRP2, NLRP6, NME1, NOG, NOMO1, NOP2, NOTO, NOX5, NPHS1, NPIPA9, NPIPB12, NPIPB13, NPIPB4, NPIPB9, NPRL3, NR1D2, NR3C2, NRCAM, NRG1, NRGN, NRN1, NSUN7, NT5DC2, NT5M, NTSR1, NUCB1, NUCKS1, NUDT4B, OAS2, OAS3, OASL, OLAH, OLFM4, OLIG1, OLR1, OPLAH, OPTN, OR10Z1, OR11A1, OR2L2, OR2W3, OR4D9, OR4K2, OR52N1, OR7G2, OR9H1, ORM1, OSBP2, OSBPL10, P2RX5, P2RY14, P2RY2, PADI2, PADI4, PALLD, PALM2AKAP2, PANX2, PAPSS1, PARM1, PARP1, PARP10, PARP11, PARP12, PARP14, PARP9, PARVB, PASK, PAX5, PCOLCE2, PCSK5, PCSK6, PDCD1LG2, PDE11A, PDE1C, PDE5A, PDE7B, PDGFC, PDK4, PDLIM1, PDSS1, PDZD4, PDZK1IP1, PEBP1, PF4, PF4V1, PFKFB2, PFKFB3, PGAP1, PGM5, PHOSPHO1, PI3, PID1, PIK3R2, PIK3R6, PITPNM2, PIWIL1, PKIA, PKIG, PLA2G7, PLAAT4, PLAC8, PLB1, PLCB1, PLCG1, PLCH2, PLD4, PLEK2, PLEKHB1, PLEKHG3, PLGLB2, PLIN4, PLIN5, PLSCR1, PLXNB2, PLXND1, PMEPA1, PML, PMP22, POC1B-GALNT4, POMK, POU2AF1, PPAN-P2RY11, PPBP, PPIAP40, PRDM5, PRELP, PRF1, PRMT2IP, PROS1, PRR11, PRR33, PRRG3, PRRG4, PRSS33, PSG2, PSTPIP2, PTGDR2, PTGS2, PTK2, PTK7, PTP4A3, PTPRCAP, PWP2, PXDN, QSER1, RAB20, RAB44, RAB6B, RAD51, RAD51AP1, RADIL, RANBP17, RAP1GAP, RAP2A, RAPGEF5, RASA4, RASA4B, RBFOX1, RBMS2, RBP1, RBP7, RCAN3, RETN, RFLNB, RGCC, RGL4, RGPD1, RGPD2, RGPD5, RGPD6, RGS1, RHOB, RIGI, RIMBP3, RIN2, RIPPLY3, RMI2, RNASE2, RNASE3, RNASE4, RNF182, RORA, RP1, RPH3A, RPL17, RPL17-C18orf32, RPL23, RPL26, RPL31, RPL34, RPL36, RPL36A, RPL39, RPL3L, RPL7, RPL9, RPS10-NUDT3, RPS12, RPS15A, RPS17, RPS25, RPS26, RPS27, RPS3A, RPS4Y1, RPS6KA2, RPS7, RSAD2, RSKR, RSL24D1, RTP4, RUFY4, RUNDC3A, S100A12, S100A8, S100A9, S100P, S1PR3, S1PR5, SAA2, SACS, SAMD3, SAMD4A, SAMD9L, SAMSN1, SAPCD2, SAXO2, SBK1, SBSPON, SCARF1, SCGB3A2, SCHIP1, SCN3A, SCN3B, SCN9A, SCO2, SCOC, SDC1, SDF2L1, SDK2, SEC14L2, SELENBP1, SELP, SEMA6B, SERF1A, SERPINA1, SERPINB10, SERPINB2, SERPINF1, SERPING1, SGPP1, SH2D1A, SH2D1B, SH3BGRL2, SHCBP1L, SIGLEC1, SIGLEC8, SIPA1L2, SIRAL2, SIT1, SKAP1, SLAMF7, SLC11A1, SLC14A1, SLC16A10, SLC16A14, SLC1A3, SLC22A13, SLC22A23, SLC22A25, SLC25A29, SLC25A39, SLC27A2, SLC29A1, SLC2A14, SLC30A10, SLC30A4, SLC44A5, SLC46A2, SLC4A1, SLC51A, SLC60A2, SLC6A8, SLC6A9, SLC8A1, SLFN14, SLFN5, SLITRK4, SLPI, SLX1B, SMARCD3, SMIM1, SMIM11, SMIM24, SMPD3, SNCA, SNED1, SNPH, SNX22, SOCS1, SOCS3, SORT1, SOWAHC, SOX5, SOX6, SPAG5, SPARC, SPATS1, SPATS2L, SPDYE17, SPIB, SPINK9, SPNS3, SPOCD1, SPOCK2, SPP2, SPTA1, SPTB, SRGN, SRL, SRM, SRP9, SRSF12, SSTR3, ST20-MTHFS, ST3GAL3, ST6GALNAC1, STAB1, STAC, STAP1, STAR, STARD4, STARD5, STAT1, STAT2, STEAP2, STMN3, STOM, STON2, STRADB, STX11, SULF2, SULT1A1, SULT1A3, SUMO4, SYCP2L, SYN3, SYNGAP1, SYNM, SYT13, SYTL2, SYTL4, TAGLN, TAL1, TAP1, TAP2, TAS2R31, TBC1D3D, TBC1D8, TBC1D9, TBX21, TCF7, TCL1A, TCN1, TDRD9, TENM1, TENT5C, TERB1, TESC, TESPA1, TFEC, TG, TGFA, TGFBI, TGFBR3, TGM3, THBD, THBS1, THBS4, THEMIS, THNSL2, THY1, TIFA, TIGD3, TIMM10, TIMP1, TLCD4, TMCC2, TMEM119, TMEM121B, TMEM176A, TMEM176B, TMEM204, TMEM237, TMEM265, TMEM273, TMEM44, TMEM45B, TMOD1, TMOD4, TMPRSS9, TMSB4Y, TMT1B, TMTC1, TNFAIP6, TNFRSF13C, TNS1, TPPP3, TPST1, TPT1, TPX2, TRABD2A, TREM1, TREML1, TRIB3, TRIM10, TRIM22, TRIM58, TRIM6, TRIML2, TRPM3, TSHZ3, TSPAN18, TSPAN5, TSTD3P, TTC16, TTN, TTYH2, TUBA8, TUBB1, TUBB2A, TVP23C-CDRT4, TXLNB, TXNDC5, U2AF1, UBASH3A, UBB, UBE2L6, UCP2, UNC13A, UNC80, UPP1, USP18, USP53, USP9Y, UTP14C, VAMP5, VCAN, VEPH1, VIPR1, VNN1, VPREB3, VPS13A, VSIG10, VSIG4, VSTM4, VWCE, VWF, WARS1, WLS, XAF1, XCR1, XKR3, YBX3, ZBED6, ZBP1, ZBTB10, ZBTB16, ZBTB32, ZCCHC10, ZCCHC2, ZDHHC21, ZFHX3, ZG16, ZNF181, ZNF185, ZNF254, ZNF257, ZNF320, ZNF385A, ZNF385D, ZNF483, ZNF608, ZNF66, ZNF697, ZNF80, ZNF92, ZWINT

Column: 41467_2022_30357_MOESM6_ESM.xlsx-kd-misc-deseq-Unnamed_0
Caption: We next compared the whole blood transcriptomes from KD and MIS-C subjects (Fig. **3**)  Supplementary Data_3
Genes (117): ABCD2, ADGRL2, AIM2, ANKRD22, ANXA3, AP1S2, AP5B1, APOL1, APOL4, BATF2, BMX, C4BPA, CACNG5, CARD16, CASP5, CASTOR2, CCL24, CD274, CD8A, CEACAM1, CNTNAP3, CNTNAP3B, CPB2, CRTAP, CTNND1, CX3CR1, DEFA1, DEFA4, DHRS9, DMAC2L, DRC8, DUSP3, ERLIN1, ETV7, FAM117B, FBXO6, FCGR1A, FLVCR2, GABRR2, GADD45B, GAN, GBP1, GBP3, GBP5, GBP6, GJB1, GOLGA8O, GPR84, H2BC12, H4C12, H4C14, HELB, HGF, HLA-G, HP, IFIT2, IFIT3, IFITM1, IFNAR2-IL10RB, IKZF2, IL18R1, IL18RAP, IL1R2, IRF4, IRF7, ITM2C, JCHAIN, KCNE1, KCNJ2, KLHL14, KLRK1, LHFPL2, LMNB1, LRRC7, LRRN3, LSMEM1, MBOAT1, MCEMP1, MME, MPZ, MS4A14, MS4A7, MYCL, MYOF, MZB1, NELL2, NKAIN3, NRN1, PALM2AKAP2, PCSK5, PDK4, PIP5K1B, PLXND1, PML, POMK, PRRG3, PSTPIP2, PTPN4, RAB20, RGL4, SEPTIN4, SERPING1, SLC30A10, SLFN14, SOCS3, SORT1, SPATS1, SULF2, SULT1A3, SYN3, TAP1, TENT5C, TIFA, TMT1A, TXNDC5, ZBTB16, ZNF66
